Gene lists read by software from the paper's tables and supplementary files (Rummagene). Names were converted to human gene symbols, whatever the organism studied; row order is not kept.

Genes (1648): AACS, AAK1, AARS1, AASDH, ABAT, ABCB9, ABCC5, ABHD12, ABHD18, ABLIM1, ABLIM2, ABR, ACACB, ACAP2, ACIN1, ACOT11, ACOT4, ACSL3, ACSL4, ACSS2, ACTB, ACTN4, ACTR3, ACTR5, ACVR2A, ACYP2, ADAM10, ADAM11, ADARB2, ADCY2, ADCY3, ADD1, ADGRB1, ADGRB3, ADGRL1, ADGRL3, AEBP2, AFDN, AFF3, AFF4, AFG2A, AGAP1, AGAP3, AGBL4, AGBL5, AGO2, AGO3, AGTPBP1, AHCTF1, AHCYL2, AHI1, AK3, AKAP12, AKAP8L, AKIP1, AKIRIN1, AKT2, AKT3, ALDH2, ALG6, ALG8, AMBRA1, AMD1, AMN1, AMPH, AMZ1, AMZ2, ANAPC5, ANAPC7, ANGEL1, ANK2, ANK3, ANKDD1A, ANKRD10, ANKRD11, ANKRD16, ANKRD17, ANKRD24, ANKRD30BL, ANKRD36, ANKRD36C, ANKS1B, ANO5, AOPEP, AP1M1, AP1S3, AP2S1, AP3B2, AP3D1, AP3S2, AP4S1, APBB2, APOOL, APP, ARFGEF2, ARHGAP21, ARHGAP22, ARHGAP26, ARHGAP35, ARHGAP39, ARHGAP44, ARHGEF12, ARHGEF26, ARHGEF4, ARHGEF40, ARHGEF7, ARID4B, ARIH2, ARK2N, ARL15, ARL6, ARMC9, ARMH3, ARMH4, ARNT, ARNT2, ARPP21, ARRB1, ARSB, ASAH2B, ASAP1, ASAP3, ASB3, ASIC2, ASMTL, ASPSCR1, ASTN2, ASXL2, ASXL3, ATAD3C, ATCAY, ATE1, ATF1, ATG14, ATG7, ATP1B3, ATP2A2, ATP2B1, ATP2B2, ATP5MC2, ATP6V1C1, ATP8A2, ATP9A, ATP9B, ATPSCKMT, ATRNL1, ATXN1, AUH, AUTS2, AZGP1, AZIN2, B3GALNT2, B9D1, BAG4, BAIAP2, BAIAP2L2, BASP1, BCAP31, BCAS3, BCAS4, BCKDHB, BCL2, BCL7C, BCR, BDH1, BECN1, BICD1, BICDL1, BICRAL, BIRC6, BLTP3B, BLVRA, BMAL1, BMP2K, BMPR2, BMS1, BNIP3L, BRAF, BRAP, BRF1, BRI3, BSDC1, BTBD2, BTF3L4, BTRC, C10orf95, C11orf58, C12orf76, C17orf75, C19orf12, C1orf159, C2CD5, C2orf80, C6orf62, CABCOCO1, CABIN1, CABP1, CACNA1A, CACNA1B, CACNA1C, CACNA1D, CACNA2D1, CACNA2D3, CACNB1, CACNB2, CACNB4, CACNG2, CACNG3, CACNG8, CADM1, CADM2, CADPS, CADPS2, CALCOCO2, CALN1, CALR, CALU, CAMK1D, CAMK2A, CAMKK1, CAMTA1, CAND1, CAP2, CAPZA2, CAPZB, CARS2, CASK, CBFA2T2, CBLN2, CBY1, CC2D1B, CCAR1, CCDC180, CCDC192, CCDC3, CCDC32, CCDC57, CCDC88A, CCNY, CCPG1, CCSER1, CCT4, CD22, CD47, CDC27, CDC40, CDH12, CDH18, CDH22, CDK10, CDK11A, CDK13, CDKL1, CDKL5, CDON, CDR2, CELF1, CELF2, CELF5, CEMIP2, CEP164, CEP70, CEP85L, CEP89, CERCAM, CERS4, CERS5, CES4A, CFAP20, CFAP36, CFAP70, CFLAR, CHKA, CHN1, CHORDC1, CHPT1, CHST12, CHST6, CIMIP5, CLASP2, CLCN4, CLHC1, CLIP1, CLIP2, CLK4, CLPX, CLSTN3, CLTB, CLU, CMTM4, CNDP1, CNIH1, CNNM2, CNOT10, CNR1, CNTN1, CNTNAP2, COBL, COL4A5, COL6A1, COLQ, COPS7A, COQ4, COQ9, COX7A2L, CPM, CPNE1, CPNE7, CPNE9, CPSF7, CREBBP, CREM, CRLF3, CRTC1, CRYM, CSAD, CSGALNACT1, CSMD1, CSNK2A1, CSPG5, CSPP1, CSRNP3, CTNNA2, CTNND2, CTSB, CUL3, CUL9, CUX2, CWC15, CWC25, CXCL16, CYCS, CYP4X1, CYRIB, CYTH1, DAP3, DAPK1, DBN1, DCAF16, DCAF5, DCAF7, DCAKD, DCLK1, DCLRE1C, DCPS, DCTN5, DDHD2, DDX25, DDX55, DDX56, DDX6, DEAF1, DENND10, DENND1A, DENND2A, DENND4C, DESI1, DFFA, DGCR2, DGKB, DGKG, DHFR, DHRSX, DHTKD1, DIP2B, DIP2C, DIPK1A, DKK3, DLG2, DLG5, DLGAP1, DLGAP2, DLGAP4, DMAC2L, DNAAF9, DNAJC1, DNAJC11, DNAL1, DNM1, DNM2, DNMT3A, DOCK3, DOCK4, DOCK6, DPF1, DPM1, DPP10, DPP6, DPY30, DRC8, DRG2, DSCAM, DTNB, DTWD2, DTX1, DUOX1, DUSP26, DYNC1I1, DYNC1LI1, DYNC2I1, DYNC2LI1, DYNLL1, DZIP1, EAPP, ECE1, ECSIT, EEF2K, EFCAB11, EFR3A, EFR3B, EIF2AK2, EIF2B1, EIF4E, EIF4G3, ELAPOR1, ELF2, EMC1, ENOSF1, ENOX1, EP300, EP400, EPB41L1, EPB41L2, EPB41L3, EPC1, EPHA4, EPHA6, EPHB3, EPS15, ERAL1, ERBB4, ERC2, ERCC1, ERCC6L2, ERMARD, ETNK1, EVI5L, EWSR1, EXD3, EXOC5, EXOC6, EXOC6B, EXOSC10, FAF1, FAM120B, FAM135B, FAM13B, FAM153A, FAM168A, FAM171A1, FAM174B, FAM177A1, FAM193A, FAM193B, FAM20B, FAM216A, FAM222B, FAM228B, FAM234A, FAM81A, FANCD2, FAR1, FARP1, FASTKD1, FBH1, FBXL12, FBXL2, FBXL20, FBXL4, FBXO11, FBXO16, FBXO22, FBXO28, FBXO42, FECH, FEZ1, FGD4, FGF12, FGF14, FGFR1OP2, FKBP5, FLOT2, FLYWCH1, FLYWCH2, FMN1, FMN2, FMNL1, FMNL2, FNBP1, FOSL2, FOXN3, FOXO3, FOXRED2, FRMD4A, FRMD5, FRMD6, FRMPD4, FRRS1L, FRY, FTCD, FTSJ1, FUBP3, FUT8, FXR1, FXYD7, G3BP2, GABARAPL1, GABBR1, GABPB2, GABRB2, GABRB3, GABRG2, GAK, GALNT11, GALNT17, GALNT18, GAP43, GAREM1, GARNL3, GAS7, GATC, GATD1, GCC2, GDI2, GDPD1, GEMIN6, GFM2, GFRA2, GGCX, GGH, GGNBP2, GIPC1, GLB1L3, GLG1, GLTP, GLUD1, GNAO1, GNAQ, GNB4, GNB5, GNG7, GNL3, GOLM2, GOLT1B, GP6, GPALPP1, GPATCH2L, GPATCH8, GPBP1, GPC1, GPHN, GPI, GPLD1, GPM6A, GPM6B, GPR153, GPR158, GPR88, GPRIN1, GPRIN3, GRIK1, GRIK5, GRIN2A, GRIN2B, GRIP1, GRIPAP1, GRK4, GRM5, GRM7, GRSF1, GSAP, GSTO2, GTF2IRD1, GTF3C2, GYS1, H2AZ2, HACD3, HADHB, HAGH, HDAC4, HDAC5, HDIP1, HEATR1, HEATR5B, HECTD2, HECTD4, HECW1, HEPACAM, HERC1, HERC6, HGSNAT, HIBCH, HIF1AN, HIF3A, HIP1, HIP1R, HIPK3, HLA-DPA1, HMGB1, HMGXB3, HNRNPC, HNRNPH1, HNRNPK, HOPX, HP1BP3, HPRT1, HS6ST1, HS6ST3, HSD17B14, HSD17B4, HSPA12A, HSPA4, HSPD1, HTT, HYAL1, HYCC2, ICA1L, ICE2, IFNAR1, IFNGR2, IFT122, IFT25, IGF1R, IGSF9B, IKBKB, IKZF5, IL1RAPL1, IL3RA, ILDR2, INO80E, INPP1, INSR, INTS15, INTS8, IPO5, IQCJ-SCHIP1, IQCK, IQSEC1, ISCU, ITFG1, ITFG2, ITGB5, ITPA, JAKMIP2, JMJD1C, JRK, KANSL2, KANTR, KAT6A, KAT7, KATNBL1, KATNIP, KAZN, KCNB1, KCNB2, KCNC3, KCND3, KCNIP4, KCNJ6, KCNK10, KCNMA1, KCNQ3, KCNQ5, KCTD8, KDM6A, KHDC1, KHDRBS1, KHDRBS2, KHDRBS3, KIAA0319, KIAA0513, KIAA0586, KIAA0930, KIAA1217, KIF13A, KIF1B, KIF1C, KIF3C, KIFC3, KIRREL3, KIZ, KLC4, KLHDC10, KLHL24, KLHL7, KMT2C, KMT5B, KNDC1, KPNA1, KRABD2, KRABD5, KRTAP5-1, KRTAP5-2, KSR2, KTN1, L2HGDH, LARGE1, LARP4B, LATS1, LDB1, LDB2, LDLRAD3, LDLRAD4, LHFPL4, LHFPL5, LHFPL6, LIMCH1, LIMK1, LINC02210-CRHR1, LINS1, LMF1, LMNA, LMTK1, LNPEP, LRCH3, LRFN5, LRP1B, LRP2BP, LRP3, LRRC23, LRRC28, LRRC37A3, LRRC39, LRRC47, LRRC4C, LRRC8B, LRRFIP1, LRRTM4, LRSAM1, LRTM3, LSAMP, LSM14A, LTAP1, LUC7L, LYPD5, LYRM4, LYSMD4, LZTS2, MACF1, MACROD2, MAGI1, MAGI2, MALSU1, MALT1, MAP2K5, MAP3K13, MAP3K3, MAP3K5, MAP4, MAP4K3, MAP4K4, MAP4K5, MAPK10, MAPK13, MAPK14, MAPK8IP1, MAPK8IP3, MAPKAP1, MAPKAPK5, MAPKBP1, MAPT, MARCHF2, MARK1, MARK3, MARK4, MBOAT7, MCEE, MCHR2, MDGA2, MDM4, ME1, MEAF6, MECP2, MED13L, MED15, MED16, MEGF8, MEST, METTL14, METTL16, METTL22, METTL25B, METTL6, MFN1, MFSD2A, MGRN1, MIA2, MIA3, MIB1, MICAL3, MICU1, MICU2, MIGA2, MINK1, MKKS, MKLN1, MLH1, MLLT10, MLXIPL, MMD2, MOB3A, MORC3, MORN3, MPHOSPH8, MPHOSPH9, MPV17, MRE11, MRFAP1L1, MRNIP, MRPL36, MRPL42, MRPS18B, MRPS21, MRRF, MRTFA, MSANTD2, MSANTD3-TMEFF1, MSI2, MSTO1, MTA3, MTDH, MTFMT, MTG2, MTHFD1, MTMR12, MTOR, MTR, MTRF1, MTUS2, MTX1, MTX2, MUC20, MUC6, MVD, MXRA7, MYH14, MYO18A, MYO5A, MYO9B, MYT1L, N4BP2L1, N4BP2L2, NAA30, NAA38, NAA50, NABP2, NAE1, NALCN, NALF1, NANOS3, NARF, NARS2, NAV1, NAV2, NAV3, NAXD, NBEA, NBPF1, NBPF10, NBPF12, NBPF20, NBPF3, NCALD, NCAM2, NCAN, NCBP2AS2, NCOA1, NCOA3, NCOR2, NDFIP1, NDOR1, NDRG3, NDUFA10, NDUFAF5, NDUFB1, NDUFS1, NDUFS5, NDUFV3, NECTIN1, NEGR1, NELFA, NELFB, NELL2, NENF, NETO1, NFE2L2, NFIA, NFIC, NFX1, NIN, NIPA1, NIPAL2, NIPSNAP2, NISCH, NKAIN2, NKAIN4, NLGN1, NLK, NME5, NNT, NOL9, NOP58, NOXA1, NPAS3, NPIPB3, NPIPB4, NPIPB5, NPLOC4, NR2E1, NR3C2, NRG1, NRG2, NRG3, NRXN1, NRXN3, NSA2, NSD1, NSUN2, NSUN5, NSUN6, NT5C2, NTM, NTRK3, NUAK1, NUCB1, NUCB2, NUCKS1, NUDT13, NUMB, NUP133, NUP42, NUP43, NUP85, NXPH1, NYAP2, ODF2, OGA, OLFM2, OPCML, ORMDL1, OSBP, OSBP2, OSBPL1A, OSBPL6, OSBPL8, OSTM1, OXA1L, OXR1, P2RX7, P3H4, P4HA1, P4HA2, PABIR3, PACSIN1, PAFAH1B1, PAIP2B, PAK5, PANK2, PARD3, PARVA, PCCB, PCDH7, PCDH9, PCLO, PCMT1, PCNX4, PCSK7, PCYOX1L, PDCD2, PDCD5, PDE4B, PDE4D, PDE4DIP, PDHX, PDLIM5, PDP2, PDS5A, PDXDC1, PDZD2, PDZRN4, PELP1, PEX14, PEX5L, PFKP, PGAM5, PGAP2, PGBD4, PGBD5, PHACTR1, PHC3, PHF14, PHF20, PHF7, PHKB, PHLPP1, PHLPP2, PHTF1, PHYHD1, PI4KA, PIAS1, PICALM, PIGG, PIGH, PIK3C2B, PILRB, PIM2, PIP4K2A, PIP4K2C, PISD, PITPNC1, PITPNM2, PKD1, PKD2, PKN1, PKNOX1, PKNOX2, PKP4, PLA2G4C, PLAA, PLCB1, PLCL1, PLCXD1, PLD1, PLD5, PLEC, PLEKHA5, PLEKHH1, PLEKHM2, PLIN4, PLK5, PLOD3, PLPP1, PLPP7, PLRG1, PLSCR4, PLXDC2, PLXNA2, PLXNA4, PNMA6F, PNPLA6, POLR1A, POLR2F, POLR2H, POMT1, POMZP3, POU6F1, PPARG, PPAT, PPIL3, PPM1E, PPP1CB, PPP1R12B, PPP1R13B, PPP1R16B, PPP1R21, PPP2R2B, PPP2R2C, PPP2R5E, PPP3CA, PPP3CB, PPP3CC, PPP4R3B, PPP6R2, PRELID3A, PREX2, PRICKLE1, PRICKLE2, PRKACA, PRKAG2, PRKAR1B, PRKCB, PRKCE, PRKRIP1, PRPF19, PRPF3, PRPF39, PRR12, PRR14L, PRSS3, PRUNE2, PSD3, PSEN1, PSMC6, PSMD11, PSMD13, PSME4, PSMG4, PSPH, PTEN, PTH1R, PTK2, PTPN18, PTPN9, PTPRA, PTPRD, PTPRG, PTPRN2, PTPRO, PTPRS, PTPRT, PUM1, PUM2, PURG, PWP1, PXK, QARS1, QDPR, QPCTL, QRICH2, QTMAN, QTRT1, R3HDM1, R3HDM2, RAB10, RAB11FIP3, RAB21, RAB2A, RAB33A, RAB37, RAB6A, RAB8A, RABEP1, RABEPK, RABL6, RAD51B, RAD52, RAD54L2, RAD9A, RALGAPA1, RALGPS1, RALYL, RANBP10, RAP1A, RAPGEF1, RAPGEF2, RAPGEF4, RAPGEF5, RAPGEFL1, RASAL1, RASAL2, RASIP1, RASSF8, RBFOX1, RBFOX3, RBM28, RBM4, RBM5, RBM6, RBM8A, RBMX2, RBPJ, RBX1, REEP2, REEP3, RERE, RFX3, RGPD4, RGR, RGS12, RGS7, RHBDF2, RHOT1, RHOT2, RIC3, RILPL1, RIMS2, RINL, RINT1, RIPOR1, RNF11, RNF115, RNF121, RNF149, RNF157, RNF170, RNF175, RNF207, RNF216, RNF220, RNF24, RNF4, ROBO2, ROCK1, RORA, RPAIN, RPAP1, RPAP2, RPL14, RPL23A, RPL34, RPL37, RPL37A, RPRD1A, RPRD2, RPS19, RPS6KA2, RPS6KC1, RPS6KL1, RPS8, RRAGB, RRP36, RSPH14, RSPH3, RTCA, RTN3, RUFY2, RUFY3, RUNX1T1, RYR2, SACM1L, SAFB2, SANBR, SAR1A, SARS1, SBSPON, SCAI, SCAMP2, SCAMP5, SCAPER, SCD5, SCG5, SCIMP, SCMH1, SCN1B, SCO1, SCRN1, SDCCAG8, SDHAF4, SDHC, SDR16C5, SEC14L5, SEC31A, SECISBP2L, SELENOO, SELENOW, SERHL2, SETBP1, SETD3, SETD5, SEZ6L, SGCZ, SGK1, SGMS2, SGSM1, SGTB, SH2B1, SH3D19, SH3GL2, SH3GL3, SHANK1, SHANK2, SHISA7, SHISA9, SIK3, SIL1, SIPA1L1, SIPA1L3, SLBP, SLC12A6, SLC13A3, SLC14A1, SLC18B1, SLC20A2, SLC22A15, SLC22A23, SLC24A2, SLC25A12, SLC25A3, SLC25A36, SLC26A11, SLC27A1, SLC2A6, SLC30A3, SLC30A9, SLC35D4, SLC35E3, SLC35F3, SLC35F5, SLC38A1, SLC39A11, SLC43A2, SLC44A1, SLC44A2, SLC45A4, SLC4A8, SLC68A1, SLC7A6, SLC8A2, SLITRK2, SLITRK5, SLMAP, SLU7, SMAD3, SMARCA4, SMARCB1, SMIM14, SMPD4, SMPDL3A, SMYD2, SMYD3, SMYD4, SNAI3, SNED1, SNRPD1, SNRPD2, SNTG1, SNX1, SNX21, SNX29, SNX3, SNX8, SOBP, SOHLH1, SORBS1, SORT1, SOS1, SOS2, SOX5, SP4, SPAG16, SPAG9, SPART, SPATA7, SPATS2, SPDYE1, SPECC1, SPIDR, SPIRE1, SPOP, SPPL3, SPTAN1, SPTB, SPTBN4, SPTLC1, SRCIN1, SREBF2, SRFBP1, SRGAP3, SRPK2, SRPX2, SRRM3, SRSF4, SS18L1, SSBP1, SSBP2, SSH1, SSH2, ST13, ST7L, ST8SIA5, STAM, STAMBPL1, STAT2, STAT3, STAU2, STEEP1, STIP1, STK38L, STOX2, STRBP, STX12, STX1B, STX6, STX8, STXBP1, STXBP5L, STXBP6, STYXL1, SUGT1, SUPT5H, SUPV3L1, SVOP, SYAP1, SYMPK, SYN3, SYNDIG1, SYNE1, SYNGR1, SYP, SYT1, SYT14, SZT2, TAB1, TAB2, TACC1, TAF15, TAF6, TAF8, TAFA2, TALDO1, TAMM41, TANC2, TANGO2, TAOK3, TASOR, TATDN1, TATDN3, TBC1D15, TBC1D32, TBC1D7, TBCD, TBCE, TBL1XR1, TCEANC2, TCF12, TCF7L2, TCFL5, TECPR2, TECR, TEF, TENM2, TENM4, TENT4B, TEP1, TESC, TEX9, TFG, THRB, TIAM2, TIMM23, TIMM29, TIMM50, TIMM9, TJP1, TKT, TLE2, TLK1, TLK2, TMBIM6, TMCC1, TMED10, TMEM120B, TMEM131, TMEM132B, TMEM132D, TMEM150C, TMEM165, TMEM178B, TMEM184B, TMEM192, TMEM214, TMEM232, TMEM245, TMEM41B, TMEM59, TMEM63A, TMEM70, TMOD2, TNPO2, TNRC18, TNRC6A, TNRC6B, TOM1L1, TOM1L2, TOMM70, TOP1, TOP2B, TOP3A, TOP6BL, TPCN1, TPM1, TPST2, TRA2A, TRA2B, TRABD2A, TRANK1, TRAP1, TRAPPC11, TRAPPC13, TRAPPC2, TRAPPC5, TRAPPC6B, TRIM27, TRIM37, TRIM69, TRIM9, TRIR, TRMT9B, TRNAU1AP, TRPM2, TRPM7, TSC1, TSC22D1, TSG101, TSGA10, TSHZ2, TSLIG1, TSLIG3C, TSPAN5, TTC1, TTC28, TTLL1, TTLL5, TTLL9, TTYH2, TTYH3, TUBGCP2, TULP3, TULP4, TYW2, UBALD1, UBE2D2, UBE2G1, UBE2H, UBE2J2, UBE2K, UBE2O, UBE2Z, UBE3A, UBE3D, UBL3, UBP1, UBR1, UBR2, UBR5, UBXN4, UBXN6, UCHL1, UGCG, UGGT1, UNC13A, UNC5D, UNC79, UNG, UPF3A, UPP1, USP16, USP22, USP25, USP33, USP34, USP39, USP4, USP48, USP54, UTP23, UTP6, VCPKMT, VDAC1, VEZT, VIRMA, VKORC1L1, VOPP1, VPS13C, VPS35L, VPS53, VPS8, VSIG10, VSTM4, WASHC1, WASHC2C, WDPCP, WDR17, WDR20, WDR31, WDR4, WDR59, WDSUB1, WIPF2, WIPI2, WNK1, WSB1, WWOX, XIAP, XKR6, XXYLT1, YAE1, YAF2, YIF1B, YIPF4, YPEL1, YTHDC1, YWHAE, YY1AP1, ZBTB1, ZBTB20, ZBTB25, ZBTB38, ZBTB43, ZBTB44, ZBTB46, ZC3H18, ZC3H7B, ZCCHC14, ZDHHC14, ZER1, ZFAND3, ZFP14, ZFPM2, ZFR, ZFR2, ZFX, ZMYM2, ZMYND8, ZNF12, ZNF124, ZNF135, ZNF141, ZNF148, ZNF169, ZNF235, ZNF273, ZNF281, ZNF283, ZNF316, ZNF318, ZNF320, ZNF329, ZNF346, ZNF347, ZNF385B, ZNF385D, ZNF398, ZNF418, ZNF431, ZNF439, ZNF440, ZNF451, ZNF490, ZNF506, ZNF518A, ZNF518B, ZNF532, ZNF540, ZNF583, ZNF586, ZNF609, ZNF623, ZNF626, ZNF674, ZNF706, ZNF710, ZNF717, ZNF737, ZNF771, ZNF774, ZNF780B, ZNF785, ZNF790, ZNF839, ZNF91, ZNG1E, ZNG1F, ZNRF3, ZP3, ZSCAN18, ZSCAN22, ZSWIM6
Column: ALZ-21-e70452-s002.xlsx-Table_S22-Unnamed_6

Genes (1207): AARS1, ABCB9, ABCC5, ABHD2, ABI1, ABI2, ABL2, ABLIM1, ABLIM2, ABR, ACAP3, ACO2, ACOX3, ACSL3, ACTB, ACTN4, ACTR3, ACYP2, ADAM10, ADAM17, ADARB2, ADCY9, ADGRB1, ADGRB3, ADGRL1, ADGRL3, ADGRV1, ADNP, AEBP2, AFF3, AGAP1, AGAP4, AGBL4, AGFG1, AGO4, AGPAT4, AGPS, AHCYL2, AHI1, AHNAK2, AJAP1, AK3, AK5, AKAP10, AKAP6, AKAP8L, AKAP9, AKIP1, AKIRIN1, AKT3, ALDH2, ALG10B, ALS2, AMZ2, ANGEL1, ANK2, ANK3, ANKH, ANKRD11, ANKRD26, ANKRD30BL, ANKRD36, ANKS1A, ANKS1B, ANOS1, AP4S1, APH1B, APMAP, APPL2, ARF4, ARHGAP1, ARHGAP21, ARHGAP35, ARHGAP44, ARHGAP5, ARHGEF7, ARID1B, ARL10, ARL15, ARL6, ARMH4, ARRDC1, ARSD, ASB3, ASIC2, ASMTL, ASRGL1, ASTN1, ASXL1, ATCAY, ATE1, ATG4C, ATP13A2, ATP2B2, ATP5MC2, ATP6V1A, ATP6V1H, ATP8A1, ATP8A2, ATP9A, ATP9B, ATPAF1, ATRNL1, ATXN1, ATXN10, ATXN2, ATXN3, AUTS2, B4GALNT4, BACE1, BASP1, BAZ2B, BBS2, BCAS3, BCL11A, BCL2L1, BID, BIRC6, BMAL1, BMPR2, BPGM, BRAF, BRD10, BRF1, BRINP2, BRWD1, BTBD10, BTBD3, BTBD9, BTRC, C15orf40, C19orf47, C6orf89, CABIN1, CABP1, CACNA1A, CACNA1C, CACNA1D, CACNA2D1, CACNB2, CACNB4, CACNG3, CACNG8, CADM2, CADPS, CALM1, CALU, CAMK1D, CAMKK2, CAMLG, CAMSAP2, CAMTA1, CASP8, CASP8AP2, CBFA2T2, CBX7, CBY1, CCDC136, CCDC192, CCDC3, CCDC57, CCDC88A, CCL28, CCND3, CCNY, CCSER1, CDC25B, CDC5L, CDH18, CDH9, CDK10, CDK13, CDK17, CDK18, CDK19, CDKL1, CDR2, CELF1, CELF2, CELF4, CELF5, CENATAC, CENPA, CENPC, CEP170, CERS4, CERS5, CFAP36, CFAP74, CFAP92, CFLAR, CHGA, CHID1, CHN1, CHPT1, CHRM3, CHRNE, CHST11, CHST15, CHSY3, CIMIP5, CLASP1, CLASP2, CLEC16A, CLIP1, CLIP2, CLIP4, CLK4, CMBL, CMTM4, CNKSR2, CNOT8, CNOT9, CNRIP1, CNTN5, CNTNAP2, CNTNAP3B, COBL, COP1, COPA, COPS4, COQ4, COQ9, COX6C, CPEB2, CPLX1, CPNE5, CRACDL, CREB5, CREBBP, CRLF3, CRMP1, CROCC, CRTC1, CRYM, CSAD, CSMD1, CSNK1A1, CSNK1D, CSRP1, CTDSPL, CTNNA2, CTNND2, CTSB, CUX1, CUX2, CYB5B, CYFIP1, CYFIP2, CYP2E1, CYRIB, DAPK1, DCAF6, DCDC2B, DCLRE1C, DCTN4, DDX3X, DENND4A, DENND5A, DENND5B, DFFA, DGKB, DGKG, DGLUCY, DIP2C, DIPK1A, DIXDC1, DLG1, DLG2, DLGAP1, DLGAP2, DLST, DMTF1, DMTN, DNAJB6, DNAJC5, DNAJC6, DNAL1, DNM1, DOCK3, DOCK4, DPP10, DPP6, DPY19L2, DPY30, DPYSL2, DSCAM, DSCAML1, DST, DTNA, DTNB, DYM, DYNC1H1, DYNC1I1, DYNC2I1, DYNLL2, DZIP3, ECHDC2, EEF2K, EFCAB13, EHMT1, EIF2AK2, EIF4G3, ELAPOR1, ELAVL3, ELL, ELMOD1, ELOVL5, EML6, EP300, EPB41, EPB41L5, EPCIP, EPN2, EPS15, EPS15L1, EPS8, ERBB4, ERBIN, ESYT2, EVI5, EXD3, EXOC6B, EXOG, EXT1, EYA1, FAIM2, FAM13B, FAM168A, FAM171A1, FAM193A, FAM219A, FAM222B, FAM86B1, FARS2, FAT3, FBF1, FBH1, FBXL16, FBXL20, FBXL5, FBXO16, FBXO21, FBXO27, FBXO34, FBXO42, FEZ1, FGF13, FGF14, FIGN, FKBP5, FMN1, FMN2, FMNL2, FMNL3, FNIP2, FOCAD, FRMD4A, FRMD5, FRMPD4, FRY, FTO, FUT9, FYN, GAB1, GABBR2, GABRB1, GABRB2, GABRB3, GABRG1, GABRG2, GAK, GALNT11, GALNT17, GALNT7, GALNTL6, GAPDH, GARNL3, GATAD2B, GCC2, GEMIN6, GFM2, GFOD1, GFOD2, GGA2, GIGYF2, GINS1, GLB1, GLG1, GLMN, GLRB, GMCL1, GNA13, GNAO1, GNAQ, GNB1, GNPTG, GOLGA7B, GOLT1B, GON4L, GPATCH8, GPBP1, GPHN, GPI, GPM6A, GPM6B, GPR155, GRAMD2B, GRIA2, GRIA4, GRIN2A, GRIP2, GRK3, GRM3, GRM7, GRSF1, GSDMB, GSN, GTPBP6, GUCA1B, HAGH, HCN1, HDAC4, HDDC2, HECTD4, HECW1, HECW2, HERC1, HERC4, HIF3A, HIP1R, HIVEP2, HLA-DOA, HLA-F, HM13, HMGB1, HNRNPM, HOPX, HPRT1, HS2ST1, HS6ST3, HSPA12A, HTR2C, IBA57, ICA1L, IGF1R, IGSF21, IGSF9B, IKBKB, IL1RAPL1, IL3RA, INPP4A, IQCJ-SCHIP1, IQSEC1, IRAK1BP1, IRS2, ITCH, ITGAV, ITGB5, ITM2B, JAG1, JAK1, JAK3, JAM3, JARID2, JAZF1, JMJD1C, KALRN, KANTR, KAT2B, KAT6B, KAT7, KAZN, KCNAB2, KCNB1, KCNC2, KCNIP4, KCNJ3, KCNMB4, KCNQ3, KCNQ5, KCTD12, KCTD13, KCTD16, KCTD8, KDM3A, KDM6A, KHDRBS2, KHDRBS3, KIAA0319, KIAA0513, KIAA0930, KIAA1586, KIAA1671, KIDINS220, KIF13A, KIF3A, KIF3C, KIF5C, KIFAP3, KIRREL3, KLHDC1, KLHL2, KLHL24, KLHL32, KPNA1, KPNA5, KSR2, KTN1, LAIR1, LANCL2, LDB1, LDLRAD4, LDLRAP1, LGALS8, LIN52, LINGO2, LMTK1, LNPK, LPGAT1, LRFN1, LRFN2, LRFN5, LRP1B, LRP4, LRPAP1, LRRC37B, LRRC4B, LRRC4C, LRRC7, LRRFIP1, LRRN2, LRRTM4, LSAMP, LSM14A, LYRM4, MACF1, MAG, MAGEL2, MAGI1, MAGI2, MAGI3, MALT1, MAN1C1, MAP2K4, MAP3K2, MAP3K5, MAP4K4, MAP7, MAPK1, MAPK10, MAPK4, MAPK8, MAPK8IP3, MAPKBP1, MAPRE2, MAPRE3, MARK2, MARK3, MAU2, MBD5, MBNL2, MBP, MBTPS1, MCRIP1, MCTP1, MDN1, MEAF6, MECP2, MED13, MED13L, MEF2C, MERTK, MESD, METTL22, METTL2A, MFSD11, MFSD8, MGAT4C, MGAT5, MGAT5B, MGST2, MIB1, MICA, MICAL3, MICU1, MICU2, MIER1, MIGA1, MINDY2, MINK1, MKLN1, MKNK1, MKRN2OS, MLH3, MLLT10, MLXIPL, MMP16, MNAT1, MORN1, MORN3, MOSMO, MPHOSPH9, MPPED1, MROH1, MRPL42, MRS2, MRTFA, MRTFB, MSI2, MSRA, MTCL2, MTMR10, MTMR7, MTUS1, MVB12B, MXI1, MYCBP2, MYO5A, MYO9A, MYO9B, MZF1, MZT2B, N4BP2L2, NAA16, NALCN, NALF1, NAPEPLD, NAT10, NAV2, NAV3, NBAS, NBPF26, NCAM2, NCKAP1, NCOA1, NCOR1, NDFIP2, NDST1, NEBL, NECAB1, NEGR1, NEIL1, NEK5, NELFA, NELL2, NEO1, NFASC, NFAT5, NFATC2IP, NIN, NISCH, NKAIN2, NKX2-2, NLGN1, NLRC4, NMNAT2, NOP58, NPAS3, NPEPPS, NPHP1, NPIPB4, NPL, NPLOC4, NPRL3, NR2C1, NRG3, NRXN1, NRXN3, NSD2, NSD3, NSMCE2, NSRP1, NT5C2, NT5DC3, NTM, NTRK2, NUAK1, NUDT13, NUP133, NUP43, OGA, OLA1, OPCML, OSBP2, OSBPL5, OSBPL6, OSTF1, OTUD4, OTUD7A, OXR1, P2RX7, PAAF1, PACS1, PAIP2B, PALD1, PARG, PARN, PAX8, PCCB, PCDH7, PCDH9, PCDHB11, PCDHB2, PCK1, PCM1, PCMT1, PCSK7, PDE1C, PDE4D, PDE4DIP, PDE8A, PDIA6, PDLIM7, PDP1, PDS5A, PDZD2, PDZRN3, PEA15, PELI1, PER2, PER3, PEX1, PEX26, PFKFB3, PFKP, PGBD5, PHACTR1, PHACTR3, PHF12, PHF14, PHLPP1, PHTF1, PI4KA, PICALM, PIGU, PILRB, PIP4K2A, PIP5K1A, PISD, PITPNA, PITPNC1, PITPNM2, PKD1, PKP4, PLA2G4C, PLCB1, PLCXD1, PLEKHA2, PLEKHA5, PLEKHH1, PLIN4, PLPP1, PLPP7, PLRG1, PLXNA4, PLXNC1, PNPLA3, POM121C, PPA2, PPFIA2, PPP1R12B, PPP1R16B, PPP1R21, PPP2R1A, PPP2R2B, PPP2R2C, PPP2R2D, PPP2R5C, PPP2R5E, PPP3CA, PPP3CB, PPP4R1, PPP4R2, PPP5C, PPP6R2, PPP6R3, PREP, PRKCA, PRKCB, PRKRIP1, PRRC2B, PRTFDC1, PSEN1, PSIP1, PSMD11, PSPC1, PSPH, PTBP2, PTEN, PTK2, PTPN12, PTPN20, PTPN9, PTPRA, PTPRD, PTPRE, PTPRG, PTPRJ, PTPRK, PTPRN2, PUM3, PURG, PWWP2A, PWWP3A, PYGB, QDPR, QSER1, QTRT1, R3HDM1, R3HDM2, RAB10, RAB11FIP4, RAB1A, RAB21, RAB27B, RAB2B, RAB40AL, RAB40C, RAB5A, RAB6A, RABGAP1L, RABL2A, RAF1, RAI1, RALYL, RANBP9, RAP1GAP2, RAPGEF4, RAPGEFL1, RASAL2, RASSF1, RBFOX1, RBFOX3, RBL2, RBM14-RBM4, RBM4, RBM6, RBPJ, RBSN, RBX1, RC3H1, RCAN2, RCL1, REL, RERE, RETREG2, RFX3, RGS12, RGS20, RGS7, RHBDL2, RHBDL3, RHEB, RILPL1, RIMS2, RIPK1, RIPOR1, RLF, RMDN3, RNF114, RNF115, RNF144A, RNF149, RNF216, RNF220, RNF34, RNF38, RNFT2, RNGTT, ROBO2, ROCK2, RORA, RPL27A, RPRD2, RPS29, RPS3, RPS6KA2, RPS6KA5, RRAGB, RRP1, RRP7A, RSBN1L, RSPH3, RTN1, RTN3, RUFY1, RUFY2, RUNDC3A, RXFP1, RYR2, S100PBP, SANBR, SARM1, SASH1, SATB2, SBF2, SCARA3, SCARB1, SCD5, SCN1A, SCO1, SCRG1, SEC14L1, SEC14L5, SEC62, SEMA4D, SEPTIN7, SEPTIN9, SERHL2, SERPINB6, SESTD1, SETBP1, SETD2, SEZ6L, SGK1, SGSM1, SH2B1, SH3BP2, SH3GL3, SH3PXD2A, SH3RF3, SHANK2, SHC2, SHISA9, SHOC2, SIK3, SIN3B, SIPA1L1, SIRPA, SIRT3, SKI, SLC14A1, SLC1A2, SLC20A2, SLC22A23, SLC24A2, SLC25A12, SLC25A16, SLC30A4, SLC35C1, SLC35E3, SLC35F1, SLC35F3, SLC35F5, SLC38A11, SLC39A11, SLC44A1, SLC44A5, SLC4A10, SLC4A8, SLC60A2, SLC7A5, SLC7A8, SLC8A1, SLC8A2, SLITRK5, SLMAP, SMARCA4, SMARCAD1, SMC6, SMG1, SMG5, SMIM14, SMYD3, SNAPC3, SNRPD1, SNRPN, SNTG1, SNX1, SOBP, SOHLH1, SORBS1, SORBS2, SORL1, SORT1, SOS1, SPACA6, SPARCL1, SPATA7, SPATS2, SPDYE1, SPDYE17, SPG7, SPIDR, SPIN1, SPIRE1, SPOCK2, SPOCK3, SPTBN4, SREBF2, SRFBP1, SRP54, SRPK2, SRRM3, SSBP2, SSBP3, SSH1, SSH2, SSU72, SSX2IP, ST3GAL5, ST3GAL6, ST6GALNAC3, STAG1, STAG3, STARD13, STMN3, STOX2, STRBP, STS, STX1B, STX2, STXBP1, STXBP5, STXBP5L, SUFU, SUOX, SV2B, SVOP, SYN2, SYN3, SYNE3, SYNGR1, SYT1, SYT12, SYT14, SYT7, TAB2, TACC1, TACC2, TAFA1, TAFA2, TAOK1, TASOR2, TBC1D1, TBC1D13, TBCD, TBK1, TBL1XR1, TCF25, TDRP, TECR, TEF, TENM2, TENT2, TERF2IP, TFCP2, THEM4, THSD1, TIAM2, TIMM23, TIMM29, TIMM50, TJP1, TLK1, TMCC1, TMEM108, TMEM132B, TMEM144, TMEM165, TMEM178B, TMEM232, TMEM50A, TMEM59, TMEM87A, TMOD1, TNR, TNRC18, TNRC6A, TNRC6B, TNRC6C, TOB2, TOGARAM2, TOM1L1, TOP6BL, TPK1, TPRN, TPTEP2-CSNK1E, TRAF3, TRAF3IP2, TRAPPC11, TRAPPC2, TRAPPC6B, TRAPPC9, TRIM66, TRIM67, TRIM9, TRMT11, TRMT9B, TRMU, TRPC4AP, TSC1, TSC22D1, TSGA10, TSLIG1, TSPAN14, TSPAN5, TTC17, TTC39C, TTC7B, TTL, TUBGCP2, TXNL1, UBAP1, UBASH3B, UBE2B, UBE2E2, UBE2G2, UBE2H, UBE2K, UBE2R2, UBE3A, UBE4B, UBFD1, UBOX5, UBR3, UBR5, UBXN4, UGGT2, ULK1, UNC5D, UPF2, UQCRC2, USP33, USP34, USP48, USP54, VHL, VPS29, VPS37C, VPS45, VPS53, VSIG10, VSNL1, VTI1A, WAC, WASHC2C, WDFY3, WDPCP, WDR13, WDR33, WDR37, WDR4, WDR73, WFS1, WIPF2, WSB1, WWOX, XIAP, XKR6, XPA, XYLB, XYLT1, YAF2, YEATS2, YIPF4, YPEL1, YTHDC1, ZBTB43, ZDHHC11B, ZFC3H1, ZFP30, ZFP64, ZFYVE28, ZHX2, ZMAT4, ZMYND8, ZNF124, ZNF135, ZNF138, ZNF169, ZNF235, ZNF248, ZNF254, ZNF273, ZNF292, ZNF318, ZNF320, ZNF347, ZNF451, ZNF518A, ZNF534, ZNF555, ZNF570, ZNF589, ZNF609, ZNF615, ZNF638, ZNF710, ZNF717, ZNF718, ZNF721, ZNF732, ZNF737, ZNF75A, ZNF774, ZNF787, ZNF83, ZNF84, ZNF875, ZNF91, ZNG1B, ZNG1F, ZNRF3, ZRSR2, ZSWIM6
Column: ALZ-21-e70452-s002.xlsx-Table_S23-Unnamed_6

Genes (926): AASDH, ABCB8, ABHD18, ABHD2, ABI2, ABL2, ABLIM1, ABR, ACBD6, ACBD7, ACIN1, ACOT7, ACTB, ACYP2, ADAM12, ADCY5, ADCY9, ADGRB1, ADGRB3, ADGRL1, ADGRL3, AEBP2, AFDN, AGAP1, AGO3, AGO4, AHCYL2, AK3, AK5, AKAP6, AKIP1, AKIRIN1, AKT3, ALDH4A1, ALG13, ALG14, ALG1L2, AMBRA1, AMZ1, AMZ2, ANAPC16, ANK2, ANKIB1, ANKRD12, ANKRD13A, ANKRD16, ANKRD28, ANKRD30BL, ANKRD36, ANKRD36C, ANKRD55, ANKS1B, ANO5, AP1M1, AP2B1, AP3B1, AP4S1, APC, APOL4, APTX, ARF4, ARHGAP26, ARHGAP32, ARHGAP44, ARHGEF12, ARHGEF2, ARID1A, ARIH2, ARL17B, ARL5A, ARMC2, ARMH3, ARPC2, ARRDC1, ASAH1, ASB3, ASH2L, ASMTL, ATOSA, ATP1A1, ATP2A2, ATP5F1A, ATP8A1, ATP9A, ATPAF1, ATXN1, ATXN7L1, AUTS2, B3GALT5, B9D1, BAALC, BACH2, BAZ2B, BCL2L2-PABPN1, BCOR, BDP1, BGN, BIRC6, BLCAP, BMAL2, BMPR2, BOD1, BRD4, BRI3, BRI3BP, BTBD7, BTRC, C19orf12, C1orf159, C3, C3orf38, CA13, CABIN1, CABP1, CACNA1A, CACNA1B, CACNA2D3, CACNB2, CADM2, CALN1, CALR, CAMK4, CAMKK2, CAMSAP2, CAMTA1, CAPZB, CATSPER2, CBFA2T2, CCAR1, CCDC192, CCDC57, CCNY, CCSAP, CCT5, CD22, CD44, CDC25B, CDC42BPA, CDC42EP4, CDH11, CDHR3, CDK10, CDK13, CDK5RAP1, CDK5RAP2, CDKL2, CDKL5, CDR2, CELF1, CELF2, CELF5, CEP104, CEP72, CERCAM, CERS4, CFAP161, CFAP36, CHD9, CHKA, CHMP6, CHRNE, CHST15, CHST6, CHSY3, CIMIP5, CIT, CKMT2, CLASP2, CLCN3, CLIP1, CLIP4, CLOCK, CLU, CNDP1, CNIH3, CNNM1, CNOT3, CNOT9, COP1, CORO2B, CPEB4, CPLX1, CPNE5, CREM, CROCC, CRTC1, CRTC3, CRYL1, CSMD1, CSNK2A2, CSTF3, CTIF, CTNNA2, CTNNB1, CWC15, CXADR, CYRIB, DAB2IP, DCAF6, DCC, DCLRE1C, DCPS, DCTN5, DDX17, DDX55, DESI1, DGKB, DGKH, DGKI, DIP2B, DIPK1A, DLG1, DLG2, DLGAP1, DLGAP2, DLGAP3, DMD, DMTF1, DNAAF10, DNAJC1, DNAJC21, DNAJC5, DNAJC6, DNM1, DNM2, DOCK3, DOCK4, DPP6, DPY30, DPYSL5, DR1, DRD3, DSCAM, DYNC2I1, E2F3, EDEM1, EDEM3, EFR3B, EIF2AK2, EIF2B1, EIF4E, EIF4G3, ELAPOR1, ELMO1, ELMO2, ELMOD1, EML1, ENTPD6, EP300, EPC1, EPHX4, ERBB4, ERICH3, ETFDH, ETNPPL, EVI5, EXOC7, EYA3, FAM107B, FAM168B, FAM171A1, FAM193A, FAM20C, FAT3, FBF1, FBXL13, FBXO11, FBXO27, FBXO42, FBXO44, FBXW11, FBXW4, FGF12, FGF14, FGFR2, FKBP5, FLOT2, FLYWCH1, FNBP1, FOXF1, FOXK1, FOXO1, FOXO3, FRG1, FRMD4A, FRMD4B, FRMD5, FTO, FUT9, GABBR1, GABPB2, GABRB1, GALNT18, GARIN1A, GATAD2B, GBF1, GBP4, GDAP1, GDPD1, GFAP, GFM1, GFM2, GFOD1, GIGYF2, GIPC2, GLUL, GNAL, GNAQ, GNB1, GNG7, GNL3L, GNPTG, GOLGA3, GOLGA8J, GPAT4, GPATCH8, GPC5, GPCPD1, GPHN, GPI, GPLD1, GPM6A, GPM6B, GPN2, GPR135, GPR149, GRIA1, GRID2, GRIK2, GRIK5, GRIP1, GRM3, GRM5, GSDMB, GSTO2, GTF2H2, GTF2I, GTPBP6, GUCY1A2, H2AC6, HACL1, HAGH, HAUS2, HECTD4, HELZ, HEMK2, HERC2, HERC4, HIF3A, HLA-DPA1, HLA-DQA1, HLA-G, HNRNPLL, HNRNPR, HOMER1, HP1BP3, HS1BP3, HS2ST1, HTR2C, IBTK, IFFO1, IFITM2, IFT122, IFT22, IFT43, IFT74, IL3RA, IMPA1, INPP4A, INTS11, INTS15, INTS8, IQCJ-SCHIP1, IRAK1BP1, IST1, ITFG1, ITGA9, ITGAM, ITGB5, ITM2B, ITPKA, JAK1, JAKMIP2, JMJD1C, KANSL1, KAT2B, KAZN, KCND2, KCND3, KCNIP2, KCNIP4, KCNK1, KCNMA1, KCNQ5, KCTD8, KDM2A, KHDC1, KIAA0319, KIAA0319L, KIAA0513, KIAA1143, KIAA1755, KIF1B, KIF27, KIF5C, KLHL22, KLHL23, KLHL24, KLHL9, KMT2C, KMT5C, KRABD2, KRCC1, LARGE1, LCOR, LDB2, LDLRAD4, LHFPL3, LHFPL4, LHFPL5, LINC02210-CRHR1, LINS1, LMTK1, LONP2, LPAR1, LPGAT1, LPP, LRFN3, LRP1B, LRRC37A3, LRRC37B, LRRC4C, LRRFIP2, LRRN2, LRRTM4, LSAMP, LSM14A, LSS, LYSMD4, MACF1, MACROD2, MAGI2, MAIP1, MAP2K2, MAP3K2, MAP4K3, MAP9, MAPK1, MAPK10, MAPK12, MAPK8IP3, MAPRE2, MARK3, MBNL1, MBNL2, MBTPS1, MCF2L2, MCTP1, MDGA2, MDM4, MECP2, MED25, MEIOB, METTL6, MFSD11, MGST2, MICAL3, MKRN2OS, MLC1, MLF1, MLLT3, MMD2, MOB3B, MON2, MORN1, MPHOSPH9, MRPS33, MRTFB, MTCH2, MTDH, MTMR7, MTX2, MUC4, MXRA7, MYO5A, MYO9A, MYT1L, MZT2B, N4BP2L2, NALF1, NAV2, NBAS, NBPF1, NCAM1, NCAM2, NCKAP1, NCOR2, NDE1, NDUFA10, NDUFS1, NEBL, NECAB1, NECTIN1, NEGR1, NEK4, NELL2, NETO1, NFAT5, NGEF, NKAIN2, NLGN1, NME5, NMNAT2, NPAS2, NPIPB4, NPIPB5, NPLOC4, NR2C1, NRF1, NRG2, NRG3, NRXN1, NSG2, NUCB1, NUCB2, NUCKS1, NUDCD3, NUP43, OCEL1, ODR4, OSBP2, OSBPL10, OTUD4, OXCT1, PAAF1, PACS1, PAFAH1B1, PALD1, PAN3, PAPLN, PARD3, PATJ, PBX1, PBX3, PCCB, PCDH9, PCMTD1, PCNT, PCNX2, PCSK2, PDCD5, PDE11A, PDE2A, PDE4A, PDE4B, PDE4D, PDIA6, PDLIM5, PDS5A, PDXK, PDZD2, PELP1, PER3, PEX26, PHACTR1, PHF14, PHLDB1, PIAS1, PIK3C2B, PIK3C3, PIK3CB, PIKFYVE, PITPNC1, PKD1, PKHD1L1, PKNOX1, PKP4, PLCB1, PLCXD1, PLEKHA5, PLEKHA6, PLEKHH1, PLLP, PLPP1, PLRG1, PLXNA2, PNISR, POGZ, POLK, POLR2F, POMK, POU2F1, PPP1R16B, PPP2R1A, PPP2R1B, PPP3CA, PPP6R3, PREX2, PRKAG2, PRKCB, PRKCI, PRKRIP1, PRKX, PROX1, PRSS23, PSD3, PSMD12, PSMF1, PSPC1, PTCHD1, PTK2, PTK2B, PTMA, PTPN20, PTPRJ, PUM1, PWWP2A, R3HDM2, RAB3GAP1, RAB6A, RABEP1, RABGAP1L, RAF1, RAI1, RALGAPA1, RALYL, RAMP1, RAP1B, RAP1GAP, RAP1GDS1, RAPGEF2, RAPGEF5, RASL12, RBFOX1, RBM14-RBM4, RBM26, RBM6, RBPJ, RBX1, RC3H2, RCAN2, RCC2, RCOR3, RDH13, RDX, RERE, REV1, RFX3, RFXAP, RGN, RGS12, RGS20, RGS7, RHBDD2, RHBDL2, RHOQ, RHOT1, RIC8B, RIGI, RIMS2, RLF, RNF123, RNF149, RNF19A, RNF34, ROBO1, ROBO2, RORA, RPAP2, RPL27, RPRD1A, RPRD2, RPS6KA2, RPS6KA3, RPS6KA5, RPS6KC1, RSPH14, RTN3, RYR2, RYR3, S100PBP, SACM1L, SACS, SAMD12, SARS1, SCAF8, SCAMP5, SCARB1, SCD5, SCFD1, SCGB2B2, SCIMP, SCMH1, SCRG1, SDC4, SEC14L1, SEC31A, SEPTIN7, SERBP1, SERHL2, SETD2, SFT2D1, SFXN5, SGK1, SH3GLB1, SH3PXD2B, SHISA9, SIK2, SIK3, SIPA1L1, SLC16A10, SLC20A2, SLC24A2, SLC25A23, SLC25A29, SLC30A4, SLC30A9, SLC31A2, SLC35F3, SLC36A1, SLC39A11, SLC44A1, SLC48A1, SLC60A2, SLC8A1, SLMAP, SMARCD3, SMC6, SMPD3, SMYD3, SNAP23, SNAP25, SNED1, SNRPN, SNTG1, SOBP, SOD2, SORBS1, SORBS2, SORT1, SOS1, SP110, SPATA6, SPCS3, SPG7, SPINT2, SPTBN1, SPTBN4, SREBF1, SRGAP2C, SRSF4, SS18, SS18L1, SSBP3, SSH2, ST3GAL2, ST8SIA5, STAG3, STARD3, STK32A, STRN, STXBP5, STYXL1, SUFU, SUN1, SUPT5H, SYAP1, SYN3, SYNDIG1L, SYNE1, SYNE3, SYT11, SYT14, SYT7, SYTL4, TACC1, TAMM41, TAOK1, TAPBP, TARBP1, TARS3, TASOR, TBC1D24, TBC1D5, TBCD, TBL1XR1, TCF12, TCFL5, TEP1, TERF2IP, TESC, TFCP2, TIAM2, TIRAP, TJP1, TLE4, TLK2, TM9SF4, TMCO4, TMED4, TMEM131, TMEM132B, TMEM144, TMEM165, TMEM235, TMEM67, TMTC4, TNFRSF1A, TNRC18, TNRC6A, TNRC6B, TOMM70, TOP2B, TOR1B, TPD52L2, TPTEP2-CSNK1E, TRAP1, TRIM26, TRIM33, TRPC1, TRPM2, TSC22D1, TSLIG1, TTC28, TTC7B, TTLL1, TTLL7, TTPA, TUSC3, TYK2, TYRO3, UBA1, UBE2B, UBE2E2, UBE2J2, UBE2R2, UBE3A, UBIAD1, UBQLN1, UBR3, UNC13B, UNC79, UQCC1, UQCRB, URGCP, USP25, USP48, USPL1, UTP4, VCPKMT, VEZT, VPS37D, VPS51, VRK2, WASF1, WASHC1, WBP2NL, WDPCP, WDR17, WDR20, WDR33, WDR88, WLS, WNK2, WSB1, WWP1, XKR6, XPO1, YIPF4, YPEL1, YPEL2, YWHAZ, YY1AP1, ZBED5, ZBTB35, ZBTB4, ZCCHC17, ZDBF2, ZEB1, ZFP90, ZFX, ZMAT4, ZMYM1, ZMYND8, ZNF100, ZNF107, ZNF135, ZNF138, ZNF141, ZNF169, ZNF230, ZNF25, ZNF273, ZNF28, ZNF283, ZNF346, ZNF347, ZNF432, ZNF439, ZNF44, ZNF483, ZNF486, ZNF518A, ZNF532, ZNF557, ZNF561, ZNF568, ZNF578, ZNF586, ZNF652, ZNF704, ZNF714, ZNF717, ZNF721, ZNF727, ZNF728, ZNF732, ZNF783, ZNF808, ZNF814, ZNF816-ZNF321P, ZNF91, ZNF98, ZNG1E, ZRSR2, ZZZ3
Column: ALZ-21-e70452-s002.xlsx-Table_S24-Unnamed_6

Paper: PMC12238832 (part 7 of 11)
